Paper: PMC8833415
Source: Rummagene, which extracts columns of genes from supplementary tables. Genes are given as human symbols even where the study used another organism, and not in the table's order.

Column: cancers-14-00600.nxml--Target_Kinase
Caption: Several protein kinases are highly disrupted, thus representing attractive therapeutic targets in GBM [110] (**Table 1**)  Summary of the kinases and their small inhibitors evaluated in clinical trials for GBMEGFRPDGFRMETFGFRVEGFRBRAFMEKPI3KAKTmTORPKCβ
Genes (7): PDGFRB, MAP2K7, KDR, EGFR, MET, AKT1, BRAF
